Source: Rummagene, which extracts columns of genes from supplementary tables. Genes are given as human symbols even where the study used another organism, and not in the table's order.

Genes (47): ADAM22 ADGRV1 AKAP9 ALG1 ARFGEF2 ARSL CACNA1A CACNA1E CACNA1H CHD2 CLCN4 DEPDC5 DLL1 DMXL2 DNM1 GABRG2 GRIN2A GRIN2D GUF1 HCN1 HECW2 IQSEC2 KCNB1 KCNQ2 KMT2B LAMC3 LGI1 MAP1B MBOAT7 MT-ND5 NEB NEXMIF OPA1 PIGA PIGG PPP2CA PRDM13 PRRT2 PTEN RELN SCN1A SCN1B SCN2A SCN3A STXBP1 TSC2 VMA22
Column: Table1.xlsx-Table_S1-Unnamed_4

Genes (45): ADSL ATP7A BRAF CACNA1A CDKL5 CHD2 CLCN4 COQ4 CSNK2B DEPDC5 G6PD GABRB2 GABRG2 GALC GJB2 GNAI2 GRIN2A IRF2BPL KCNT1 KMT2D MBD5 MECP2 MT-ATP6 NARS2 NLGN1 NPHP1 NUS1 PACS2 PAK1 PCDH19 PPP2R5D PRRT2 RELN RORA RYR2 SCN1A SCN2A SCN8A SLC6A1 SMC1A TGFBI TSC1 TSC2 UBE3A WDR45
Column: Table1.xlsx-Table_S2-Unnamed_4

Paper: PMC11790612
